Source: Rummagene, which extracts columns of genes from supplementary tables. Genes are given as human symbols even where the study used another organism, and not in the table's order.

Genes (10): IL22 IL2 IL18 IL9 IL4 IL17A IL6 IL10 IL13 IL27
Column: 41467_2024_54729_MOESM9_ESM.xlsx-SF9_P-values-Unnamed_0

Paper: PMC11612297
